Paper: PMC7001337
Gene lists read by software from the paper's tables and supplementary files (Rummagene). Names were converted to human gene symbols, whatever the organism studied; row order is not kept.

Column: 13036_2020_225_MOESM1_ESM.doc-0-Biomarker
Caption: Approximately **1**  Additional file 1: Table S1. Primers used in qPCR for extracellular vesicle mRNA analyses
Genes (8): CD24, CD44, CDX2, EGFR, FZD10, GAPDH, MYC, PROM1

Column: 13036_2020_Article_225.nxml--Biomarker
Caption: (Vesiclepedia, EVpedia, and ExoCarta) and surveyed previous literature of published markers. A total of **1**  Brief description of candidate biomarkers used for CRC diagnosisMYCFZD10EGFRVEGFCDX2CD44CD133CEACK19ALDH1EpCAMCD24
Genes (10): ALDH1A1, CD24, CD44, CDX2, EGFR, FZD10, KRT19, MYC, PROM1, VEGFA
